Paper: PMC13518437
Gene lists read by software from the paper's tables and supplementary files (Rummagene). Names were converted to human gene symbols, whatever the organism studied; row order is not kept.

Column: v1.xml-Table_3-Gene
Genes (6): CFLAR, TNFRSF21, REL, CASP6, IFT57, IKBKG
